Paper: PMC11830313
Source: Rummagene, which extracts columns of genes from supplementary tables. Genes are given as human symbols even where the study used another organism, and not in the table's order.

Column: mmc1.csv--gene_symbol
Genes (64): ABHD5, ACACB, ALG3, ARIH2, BAG2, BCAT1, BMP6, CASP3, CASP8AP2, CBR3, CEBPD, CTLA4, CTSH, CTSZ, DDX50, DNMT1, EIF2AK3, EMD, EREG, G6PD, GLA, GNAQ, GNPDA1, GPR35, HMG20A, IER3, IFI27, IGFBP1, IMPDH2, IRS2, ITIH3, LCN2, LPCAT3, LRPPRC, MRPL13, MRPL40, MYB, MYL6B, NR1D2, NUP155, PDE3A, PDSS2, PECAM1, PLA2G7, PPARA, PPIH, PRKACA, PSME4, PYGL, RANBP10, S100A9, SDHB, SELP, SIRPA, SMAD3, SMYD3, SPI1, STK38, TGFBI, THOC1, TRIM46, TUBA8, TXN, UCHL1

Column: mmc2.csv--mRNA; mmc3.csv--mrna
Genes (7): ABHD5, GPR35, LRPPRC, MYB, PSME4, SDHB, SMAD3

Column: mmc3.csv--tf
Genes (40): BRCA1, BRD4, CDK9, CEBPA, CEBPB, CREB1, CTCF, E2F1, E2F6, EP300, ERG, FLI1, KAT5, LMNB1, MAFF, MAX, MAZ, NFIC, NOTCH1, NR2F2, PAX5, RAD21, RXRA, SMARCA4, SMC1A, SPI1, STAG1, SUMO2, TBP, TCF7L2, TFAP2A, TFAP2C, USF1, USF2, VEZF1, YY1, ZBTB7A, ZNF143, ZNF263, ZNF384
